Source: Rummagene, which extracts columns of genes from supplementary tables. Genes are given as human symbols even where the study used another organism, and not in the table's order.

Genes (7): F7 F8 ATP5PF F9 F2 F5 F3
Column: polymers-13-01531.nxml--Formulation
Caption: Kinetics of drug permeation of F1–F9 are shown in **Table 6**  Kinetics of drug permeation (F1–F9)Zero Order KineticsR 2F1F2F3F4F5F6F7F8F9

Paper: PMC8126253
